Source: Rummagene, which extracts columns of genes from supplementary tables. Genes are given as human symbols even where the study used another organism, and not in the table's order.

Genes (15): BMP4, CDKN2A, DNM1L, GAPDH, HIF1A, HPRT1, MFN1, NANOG, PFKM, POU5F1, PPIA, SLC2A3, TERT, VEGFA, ZFP42
Column: SCI2020-8814989.nxml--Target_gene
Caption: accessed from GenBank (both available online at https://www.ncbi.nlm.nih.gov). The primer sequences are listed in **Table 1**  Primer sequences used for the detection of pluripotency, senescence, embryoid body evaluation, and genes involved in metabolism, lower oxygen tension, and mitochondrial remodelingOCT4REX-1NANOGDNM1LMFN1HIF1αHIF2αVEGFAPFKMGLUT3GAPDHTERTCDKN2AβIII-Tubulinα-FetoproteinBMP4PPIAHPRT1

Paper: PMC7785345
